Paper: PMC10571990
Source: Rummagene, which extracts columns of genes from supplementary tables. Genes are given as human symbols even where the study used another organism, and not in the table's order.

Column: animals-13-03015.nxml--Feature
Caption: strand encodes ND6 and 8 tRNAs, whereas the H strand encodes the remaining genes. **Table 3**  Location of features in the mtDNA of F. kawamuraiATGATTATAGTGGTA
Genes (12): MT-ND6 MT-CO3 MT-CO1 MT-ATP6 MT-ND4L MT-ND3 MT-ATP8 MT-ND1 MT-ND4 MT-CO2 MT-ND5 MT-ND2
